Paper: PMC10824448
Source: Rummagene, which extracts columns of genes from supplementary tables. Genes are given as human symbols even where the study used another organism, and not in the table's order.

Column: pone.0297030.s001.pdf-16-MS_MS_spectrum
Genes (10): FAU, HTR1E, RPS21, RPS23, RPS24, RPS25, RPS26, RPS27, RPS28, RPS29
